Gene lists read by software from the paper's tables and supplementary files (Rummagene). Names were converted to human gene symbols, whatever the organism studied; row order is not kept.

Genes (5): ERO1A, KRT19, KRT8, PRDX2, UCHL1
Column: tcr-09-02-565.nxml--Name
Caption: preparative gels and excised for MALDI-TOF-MS/MS to identify the corresponding proteins. As shown in **Table 3**  The corresponding proteins were detected from seven spots by MALDI-TOF-MS/MSUCHL1CK19CK8ERO1LPRDX2

Paper: PMC8798965
